Paper: PMC4938952
Source: Rummagene, which extracts columns of genes from supplementary tables. Genes are given as human symbols even where the study used another organism, and not in the table's order.

Column: 13071_2016_Article_1638.nxml--27-plex_assay
Caption: by B. burgdorferi, and also modulated by tick saliva (Tables 4, 5, 6 and **7**)  B. burgdorferi-perturbed genes up-regulated after 12 h of stimulationBAXCD79BMMP25NFKB2NFKBIL1RASGRF1
Genes (8): CCL2, CCL5, CXCL10, IL10, IL13, IL1RN, IL6, VEGFA

Column: 13071_2016_Article_1638.nxml--Gene_identifier
Caption: by B. burgdorferi, and also modulated by tick saliva (Tables 4, 5, 6 and **7**)  B. burgdorferi-perturbed genes up-regulated after 12 h of stimulationBAXCD79BMMP25NFKB2NFKBIL1RASGRF1
Genes (29): BCL3, CCR1, CD14, ELK1, FCGR2A, FCGR2B, FCGR2C, FOS, HMOX1, IKBKG, IL10RA, IL10RB, IL1B, IL1R1, IL36G, IL36RN, IL38, JUN, MAP2K3, MAP3K7, MAP4K4, MAPK12, MAPK13, MAPK14, MAPK8, SOCS3, SP1, STAT3, TYK2

Column: 13071_2016_Article_1638.nxml--Gene
Caption: by B. burgdorferi, and also modulated by tick saliva (Tables 4, 5, 6 and **7**)  B. burgdorferi-perturbed genes up-regulated after 12 h of stimulationBAXCD79BMMP25NFKB2NFKBIL1RASGRF1
Genes (6): BAX, CD79B, MMP25, NFKB2, NFKBIL1, RASGRF1

Column: 13071_2016_1638_MOESM3_ESM.docx-0-B_burgdorferi_only_12_hrs_-upregulated
Genes (23): C1QB, C3AR1, CCL13, CCL19, CCL20, CCL4, CCL8, CCR2, CD163, CD1A, CD1E, CD300E, CD72, CD86, CD8A, CDC42SE2, CFH, CISH, CXCL2, IFNAR2, IL36G, NFKBIL1, TLR8

Column: 13071_2016_1638_MOESM3_ESM.docx-0-B_burgdorferi_tick_saliva_12_hrs_-upregulated_1
Genes (23): CCL3, CD24, CD300LB, CD40, CD68, CD79B, CPLX2, CXCL3, CXCR2, HLA-DMB, IGBP1, IL10RA, IL17B, IL27, MMP25, NFKB2, NFKBIZ, RAC1, RARA, TGFB1, TLR9, TNFRSF1B, TNFSF10

Column: 13071_2016_1638_MOESM3_ESM.docx-2-B_burgdorferi_only_12_hrs_-upregulated
Genes (10): BCL2A1, BCL2L11, BNIP3, BNIP3L, CARD6, CASP3, CASP4, CASP5, RASSF5, TNFRSF25

Column: 13071_2016_1638_MOESM3_ESM.docx-2-B_burgdorferi_tick_saliva_12_hrs_-upregulated
Genes (10): BAX, CASP6, CD24, NFKBIL1, RAC1, RASGRF1, TGFB1, TNFAIP3, TNFAIP8, TNFRSF6B

Column: 13071_2016_1638_MOESM3_ESM.docx-3-B_burgdorferi_only_12_hrs_-downregulated; 13071_2016_1638_MOESM3_ESM.docx-3-B_burgdorferi_only_12_hrs_-downregulated_1
Genes (21): BAD, BAG1, BAX, BBC3, BCAP31, BCL2, BCL7C, BIK, CASP2, FAF1, FASTK, MYO18A, PDCD2, PDCD4, PDCD5, TNFRSF25, TNFSF12, TNFSF13, TRADD, TRAF5, TRIAP1

Column: 13071_2016_1638_MOESM3_ESM.docx-3-B_burgdorferi_tick_saliva_12_hrs_-downregulated
Genes (7): IL13, IL19, RAB27A, TGFB2, TGFBI, TNFRSF19, TNFRSF21

Column: 13071_2016_1638_MOESM2_ESM.docx-0-B_burgdorferi_only
Genes (17): CCL22, CCL4, CCL4L2, CD300LB, CD44, CSF2RB, CXCL1, CXCL2, IFIT2, IFNAR1, IFNAR2, IL17RE, IL1B, IL38, IL6ST, ILF3, SOCS4

Column: 13071_2016_1638_MOESM2_ESM.docx-0-B_burgdorferi_tick_saliva
Genes (17): CCL14, CCR7, CD47, CD74, CD93, CSF3R, CXCR4, IL16, IL19, IL24, IL7R, IRAK1, JCHAIN, STAT1, TGFB3, TGFBI, TIPE3

Column: 13071_2016_1638_MOESM2_ESM.docx-1-B_burgdorferi_only_2_hrs_-downregulated
Genes (25): C1QC, C1S, CCL20, CD209, CD24, CD247, CD37, CD63, CFD, CNOT7, HLA-DRB1, IFI30, IL10RA, IL15RA, IL36RN, IRF5, ITIH5, KLRC2, LST1, NCF1, NCR2, TGFA, TGFB1I1, TNFRSF8, TRAF5

Column: 13071_2016_1638_MOESM2_ESM.docx-1-B_burgdorferi_tick_saliva_2_hrs_-downregulated
Genes (25): AEN, CADM3, CCL3, CCL4L2, CD300E, CD53, CFH, CXCR4, ICAM3, IFI35, IFNLR1, IGSF22, IL12RB1, IL17RC, KIR3DL1, LILRA4, MPEG1, NCF4, NFKBIL1, NOSIP, TGFB1, TLR2, TNFRSF4, TRAF4, TRAF7

Column: 13071_2016_1638_MOESM2_ESM.docx-3-B_burgdorferi_only_2_hrs_-downregulated
Genes (6): BAG4, LTBP4, MAPK8IP2, TNFRSF8, TP53I13, TRIAP1

Column: 13071_2016_1638_MOESM2_ESM.docx-3-B_burgdorferi_tick_saliva_2_hrs_-downregulated
Genes (5): BCL2L14, MAPK8, TNFRSF4, TP53I11, TP53I3
